Paper: PMC11205353
Source: Rummagene, which extracts columns of genes from supplementary tables. Genes are given as human symbols even where the study used another organism, and not in the table's order.

Column: metabolites-14-00325.nxml-Table_4-Target
Genes (16): AR, BRPF1, DNMT1, FASN, G6PD, HDAC9, IDH1, JUP, METTL3, NR1H4, PC, PFKM, PGK1, PRMT3, SLC5A2, TKT
